Paper: PMC10862889
Gene lists read by software from the paper's tables and supplementary files (Rummagene). Names were converted to human gene symbols, whatever the organism studied; row order is not kept.

Column: NIHPP2024.01.31.578127v1-supplement-1.pdf-2-Gene_Symbol
Genes (14): ADM5, ALDH16A1, BCL2L12, FCGRT, IRF3, NOSIP, PRMT1, PRR12, PRRG2, RCN3, RPL13A, RPS11, RRAS, SCAF1
